Paper: PMC7691462
Source: Rummagene, which extracts columns of genes from supplementary tables. Genes are given as human symbols even where the study used another organism, and not in the table's order.

Column: EVA-13-2857.nxml--Site
Genes (11): S100A6 SPR MERTK MEA1 CARD16 ALB SLC35B4 TRA GTF2IRD1 PDLIM5 KIN
